Paper: PMC11906720
Source: Rummagene, which extracts columns of genes from supplementary tables. Genes are given as human symbols even where the study used another organism, and not in the table's order.

Column: fragi-06-1467639.nxml-TABLE_1-Locus
Genes (11): C3 C4A C5 ELOVL2 C2 FHL2 TRIM59 C7 C9 C6 KLF14
